Gene lists read by software from the paper's tables and supplementary files (Rummagene). Names were converted to human gene symbols, whatever the organism studied; row order is not kept.

Genes (15): TFAP2B, NANOG, GTF2I, YY1, SPI1, REST, PAX5, RREB1, MAZ, FOXP1, ZNF384, TFDP1, MAFB, POU5F1, ZBTB6
Column: 12864_2013_7082_MOESM16_ESM.doc-0-FOXG1
Caption: MECP2 and CDKL5 promoter regions for 23, 11 and 14 TFs respectively (Additional file **16**)  Additional file 16: Table S7: List of transcription factors with high binding probability of 0.7 and above to the promoters of the three genes in mouse (A) and human (B) genome. Transcription factors common to the three genes are shown in red. (DOC 48 KB)

Genes (8): YY1, TFAP2B, TOPORS, RREB1, FOXP1, GTF2I, SP1, NANOG
Column: 12864_2013_7082_MOESM16_ESM.doc-0-MECP2

Genes (9): FOXP1, PAX5, KLF4, ZBTB14, SP1, SOX17, RREB1, FOXM1, CRX
Column: 12864_2013_7082_MOESM16_ESM.doc-0-CDKL5

Genes (14): RREB1, MAFB, NANOG, TFAP2B, REST, TFDP1, MAZ, SP1, SPI1, POU5F1, ZBTB6, ZNF384, YY1, GTF2I
Column: 12864_2013_7082_MOESM16_ESM.doc-1-Foxg1

Paper: PMC4522966
